Paper: PMC8407546
Gene lists read by software from the paper's tables and supplementary files (Rummagene). Names were converted to human gene symbols, whatever the organism studied; row order is not kept.

Column: pone.0256545.s006.docx-0-Cytokine
Caption: in labour, in TestL samples, CCL25 (p<0.005) protein concentrations was lower compared to TNL (**S6 Table**)  Summary of cytokine concentrations in decidua basalis.(DOCX)  Click here for additional data file
Genes (8): CCL1 CCL17 CCL20 CCL25 CCL7 CX3CL1 CXCL6 IL2

Column: pone.0256545.s004.docx-0-Genes
Caption: Primer sets for genes listed in **S4 Table**  All mRNA genes used for PCR including: Forward and reverse primer sequences, genbank/accession number and base pair lengths.(DOCX)  Click here for additional data file
Genes (10): CCL2 CCL5 CXCL1 CXCL2 CYCS GAPDH IL10 IL4 IL6 OXTR

Column: pone.0256545.s007.docx-0-Cytokine
Caption: IFN-γ, CCL1, CCL25 and CCL17 were higher in TeL compared to TNL samples (p<0.05–0.001, **S7 Table**)  Summary of cytokine concentrations in choriodecidua parietalis.(DOCX)  Click here for additional data file
Genes (9): CCL1 CCL17 CCL20 CCL25 CCL7 CX3CL1 CXCL6 IL16 IL2

Column: pone.0256545.s005.docx-0-Cytokine
Caption: there was a higher protein concentration of CCL1 in TNL compared to PTNL (p<0.05, **S5 Table**)  Summary of cytokine concentrations in amnion.(DOCX)  Click here for additional data file
Genes (7): CCL1 CCL17 CCL25 CCL7 CX3CL1 CXCL6 IL2

Column: pone.0256545.s003.docx-0-Bio-Plex_Analytes_2
Caption: of protein lysate was added per well to a Bio-Plex® 19-plexTM (analytes listed in **S3 Table**)  List of Bio-Plex® analytes included in the custom-made Bio-Plex® 19-plexTM assay.(DOCX)  Click here for additional data file
Genes (5): CCL1 CCL7 CXCL1 CXCL2 CXCL6
